Gene lists read by software from the paper's tables and supplementary files (Rummagene). Names were converted to human gene symbols, whatever the organism studied; row order is not kept.

Genes (10): ABCC9, ACTC1, ACTN2, AKAP9, ANKRD1, BAG3, BRAF, CACNA1C, CACNA2D1, CACNB2
Column: medi-99-e21797-s001.docx-0-AARS2
Caption: Supplemental Digital Content

Genes (11): CASQ2, CAV3, CBL, CRYAB, CSRP3, DES, DMD, DSC2, DSG2, DSG3, DSP
Column: medi-99-e21797-s001.docx-0-CALR3
Caption: Supplemental Digital Content

Genes (11): KCND3, KCNE2, KCNE3, KCNH2, KCNIP2, KCNJ11, KCNJ2, KCNJ5, KCNQ1, KRAS, LAMP2
Column: medi-99-e21797-s001.docx-0-KCNE1
Caption: Supplemental Digital Content

Genes (10): LAMA4, LMNA, MIB1, MYBPC3, MYH6, MYH7, MYL2, MYL3, MYLK2, MYOZ2
Column: medi-99-e21797-s001.docx-0-LDB3
Caption: Supplemental Digital Content

Genes (11): EMD, EYA4, FHOD3, FKTN, GATAD1, GLA, GPD1L, HCN4, ILK, JPH2, JUP
Column: medi-99-e21797-s001.docx-0-DTNA
Caption: Supplemental Digital Content

Genes (11): NEXN, NOS3, NRAS, OBSCN, PDLIM3, PKP2, PLN, PRDM16, PRKAG2, PTPN11, RAF1
Column: medi-99-e21797-s001.docx-0-MYPN
Caption: Supplemental Digital Content

Genes (10): SOS1, TCAP, TGFB1, TGFB3, TMEM43, TMEM70, TMPO, TNNC1, TNNC2, TNNI3
Column: medi-99-e21797-s001.docx-0-SNTA1
Caption: Supplemental Digital Content

Genes (9): RYR2, SCN1B, SCN3B, SCN4B, SCN5A, SCO2, SGCD, SHOC2, SLC25A4
Column: medi-99-e21797-s001.docx-0-RBM20
Caption: Supplemental Digital Content

Genes (5): TNNT3, TPM1, TTN, TTR, VCL
Column: medi-99-e21797-s001.docx-0-TNNT2
Caption: Supplemental Digital Content

Paper: PMC7447464
